Paper: PMC5352202
Source: Rummagene, which extracts columns of genes from supplementary tables. Genes are given as human symbols even where the study used another organism, and not in the table's order.

Column: oncotarget-08-846-s002.docx-0-Genes_of_spot_A
Caption: clusters of co-expressed genes which were called spot-modules A–D (Figure 1C, 1D; Table 1; **Supplementary Table S1**)
Genes (403): ACTL6A, ANLN, ANP32B, ANP32E, APOBEC3B, ARHGEF39, ARL13B, ARL6IP6, ASF1B, ASPM, ASRGL1, ATAD2, ATAD5, AURKA, AURKB, BARD1, BIRC5, BLM, BRCA1, BRCA2, BRIP1, BUB1, BUB1B, BUB3, C1GALT1, C4orf46, C5orf34, CASP3, CASP8AP2, CBR3, CCDC138, CCDC150, CCDC18, CCNA2, CCNB1, CCNB2, CCND3, CCNE2, CCP110, CD83, CDC20, CDC25C, CDC45, CDC6, CDC7, CDCA2, CDCA3, CDCA4, CDCA5, CDCA7, CDCA7L, CDCA8, CDK1, CDKN2AIP, CDKN3, CENPE, CENPF, CENPH, CENPI, CENPK, CENPL, CENPM, CENPN, CENPO, CENPQ, CENPU, CENPW, CEP112, CEP128, CEP152, CEP192, CEP250, CEP55, CEP97, CHAF1A, CHAF1B, CHEK1, CHEK2, CIP2A, CIT, CKAP2, CKAP2L, CKB, CKLF, CKS1B, CKS2, CLSPN, CPAP, CSE1L, CTNNAL1, CTPS1, DBR1, DCK, DCLRE1C, DDIAS, DDX11, DEK, DEPDC1, DEPDC1B, DHFR, DIAPH3, DLGAP5, DNA2, DNAJC9, DNMT1, DONSON, DSCC1, DSN1, DTL, DUT, DYNC2I2, E2F2, E2F7, E2F8, EBP, ECT2, EMP2, ENOSF1, EPB41L2, ESCO2, ESPL1, EXO1, EXOSC8, EXOSC9, EZH2, EZR, FAIM, FAM111A, FANCA, FANCB, FANCD2, FANCI, FANCL, FBXO5, FEN1, FIGNL1, FIRRM, FKBP5, FN3KRP, FOXM1, FRMD5, G2E3, GAS2L3, GEN1, GGCT, GGH, GINS1, GINS2, GINS4, GMNN, GMPS, GNB4, GPD2, GSE1, GSTCD, GTSE1, GUCD1, H1-1, H2AZ1, H2AZ2, H3C2, H3C3, H4C3, H4C5, HADH, HAT1, HAUS1, HAUS8, HELLS, HIRIP3, HJURP, HLTF, HMCES, HMGB2, HMGB3, HMGN2, HMMR, HNRNPAB, HSD17B11, HYLS1, IFT25, IMPA2, INCENP, ING3, INTS7, IQGAP3, ISOC1, KIF11, KIF14, KIF15, KIF18A, KIF18B, KIF20A, KIF20B, KIF22, KIF23, KIF2C, KIF4A, KLF11, KNL1, KNSTRN, KNTC1, KPNA2, LBR, LIG1, LIN9, LMNB1, LRR1, LSM6, MAD2L1, MAD2L2, MAGOHB, MASTL, MCM10, MCM3, MCM4, MCM5, MCM6, MCM7, MCM8, MED14, MELK, MIS18A, MIS18BP1, MKI67, MMS22L, MND1, MNS1, MPHOSPH9, MRM2, MSH2, MTBP, MTFR2, MTHFD2, MYBL2, NASP, NCAPD2, NCAPD3, NCAPG, NCAPG2, NCAPH, NCAPH2, NDC1, NDC80, NEIL3, NEK2, NEMP1, NFYB, NOL12, NSD2, NUDT1, NUDT15, NUF2, NUP107, NUP205, NUP50, NUP54, NUP58, NUP62, NUP85, NUSAP1, OIP5, OMD, ORC1, ORC6, PARPBP, PBK, PCGF6, PCLAF, PCNA, PCNT, PDS5B, PHF19, PHF5A, PHGDH, PIMREG, PKMYT1, PLEKHJ1, PLK1, PLK4, PLSCR1, PMAIP1, PMM1, POC1A, POGLUT3, POLA1, POLA2, POLD3, POLE, POLE2, POLQ, PPIL3, PRC1, PRIM1, PRIM2, PRIMPOL, PRMT3, PRPS2, PRR11, PSMC3IP, PSRC1, PTTG1, RACGAP1, RAD1, RAD51, RAD51AP1, RAD54L, RANBP1, RANBP17, RBBP8, RBL1, RELT, RFC2, RFC3, RFC4, RFC5, RFWD3, RHNO1, RMI1, RNASEH2A, RNASEH2B, RNF168, RRM1, RRM2, SAAL1, SACK1D, SAE1, SGO1, SGO2, SHCBP1, SIN3A, SKA1, SKA3, SKP2, SLBP, SLC25A40, SLF1, SLF2, SMC1A, SMC2, SMC4, SMCHD1, SMCO4, SPAG5, SPC24, SPC25, SPDL1, STIL, STMN1, TACC1, TACC3, TAF1A, TCF19, TEN1, TFDP1, THAP7, THYN1, TIFA, TIMM9, TIPIN, TK1, TMEM106C, TMEM237, TMEM97, TMPO, TMSB15A, TOP2A, TOPBP1, TPX2, TRAIP, TREX1, TRIM24, TRIP13, TRMT11, TROAP, TTF2, TTK, TUBA1B, TUBB4B, TUBG1, TUBGCP3, TYMS, UBAC1, UBE2C, UBE2T, UBR7, UHRF1, USP1, VRK1, WDHD1, WDR76, WEE1, XRCC2, YEATS4, ZDHHC13, ZDHHC6, ZFYVE19, ZGRF1, ZNF143, ZNF367, ZNF519, ZWILCH, ZWINT

Column: oncotarget-08-846-s002.docx-1-Genes_of_spot_B
Caption: clusters of co-expressed genes which were called spot-modules A–D (Figure 1C, 1D; Table 1; **Supplementary Table S1**)
Genes (350): AAMP, ABCB5, ABRACL, ACOT7, ACTR3, ADAT1, AHCY, AIFM1, AIP, AK1, AMD1, ANO2, AP1S2, AP3S1, APEH, ARHGAP8, ARMC6, ASAH1, ATP1A1, ATP5MC3, ATP6V0E2, ATP6V1C1, ATP6V1F, AZIN1, BACE2, BAD, BCKDK, BCS1L, BIRC7, BOLA3, BTK, C19orf12, C1orf21, C8orf76, CAPG, CAPN3, CASP7, CCDC59, CCNB1IP1, CD58, CD63, CD68, CDK2, CDK5RAP2, CEP63, CEP76, CHCHD4, CHCHD5, CHCHD6, CHKA, CHMP6, CISD1, CITED1, CLN6, CLPB, CLPP, CNDP2, CNOT7, COQ10A, COQ9, CORO1C, CPSF3, CRYL1, CTSC, CTSD, CTSL, CUEDC2, CXXC1, CYCS, CYRIB, DAB2, DCTN3, DCTPP1, DDRGK1, DDT, DDX55, DDX56, DERA, DHCR7, DLGAP1, DOK5, DUS3L, DUSP23, ECHS1, ECSIT, EEF1E1, EGR1, EIF2B3, EIF3K, EIF4A3, EIF4EBP1, EIF5A2, ELOF1, ERC1, EXOC3, EXOSC2, FAHD1, FAM167B, FAM174B, FAM174C, FAM193B, FAM222A, FARSA, FASTK, FASTKD2, FDFT1, FLOT2, FRG1, FRMD3, GABRB3, GAPDHS, GCFC2, GLCE, GLOD4, GLRX3, GNPDA1, GOT1, GOT2, GPM6B, GSTM4, GSTP1, GYG1, GYPC, HADHA, HADHB, HAGHL, HDAC3, HES6, HIGD1A, HIGD2A, HMGN5, HOXD1, HPGD, HPS1, HPS4, HSD17B10, HSD17B14, HSPE1, IDH1, IDH3A, IDH3G, IFI35, IFIT3, IFRD2, IGSF8, IMP4, INTS13, ISCA1, ISY1, ITFG2, ITGB1BP1, ITPKB, KCTD15, KIAA1191, KIF17, LAP3, LGALS3, LINS1, LRMDA, LSM7, LYPLA1, LYSET, M6PR, MAP3K6, MAPK10, MAPK3, MARS2, MAZ, MBP, MDH2, MERTK, METTL9, MICAL1, MICOS10, MIMS1, MITF, MLANA, MLPH, MLST8, MPC1, MPDU1, MPV17, MRPL12, MRPL34, MRPL40, MRPS11, MSRB1, MTAP, MTCH2, MTG1, MTRFR, MTX2, MYH10, NAMPT, NANS, NARS2, NCCRP1, NDUFA8, NDUFA9, NDUFAF3, NDUFAF4, NDUFAF5, NENF, NETO2, NIFK, NME1-NME2, NME2, NMRK2, NOL8, NOP16, NPAS2, NR4A1, NR4A3, NT5DC1, NT5DC3, NTHL1, NTMT1, NUDT5, OAT, OLA1, OSBPL1A, OXA1L, PAFAH1B3, PARL, PDCD5, PDE4DIP, PDE6D, PEMT, PEPD, PEX11B, PFKM, PIR, PLGRKT, PLP1, PLPP2, PMEL, PMPCA, POLR2I, PPWD1, PRADC1, PRKAA1, PRXL2A, PSMB10, PSMG1, PTDSS1, PTGFRN, QDPR, RAB29, RABEPK, RABIF, RBM18, RBPMS2, REEP6, RGS10, RGS20, RNF14, RRAGD, RRP1, RTF2, RTN4R, SAMM50, SAT2, SDHA, SDHB, SELENOI, SEPSECS, SF3A1, SFXN4, SGSH, SIRT2, SLC16A7, SLC18B1, SLC19A1, SLC24A5, SLC25A11, SLC25A16, SLC25A37, SLC25A39, SLC29A1, SLC35A5, SLC39A6, SLC45A2, SLC4A7, SLC5A4, SLX9, SMIM29, SMIM8, SNAP29, SNCA, SNRPA, SNX8, SOAT1, SOX10, SPG21, SQLE, ST3GAL1, ST6GALNAC1, ST6GALNAC3, STARD10, STRADB, STX7, STXBP1, SUCLG1, SVIP, TAF9, TBC1D7, TBPL1, TCEAL1, TCN2, TEX264, THOC3, TIMM13, TMC6, TMEM141, TMEM9B, TOE1, TOM1L1, TOMM22, TPCN2, TRAPPC2L, TRMT1, TRPM1, TTC39A, TUBB4A, TXN2, TYR, UAP1L1, UBE2F, UBL3, UCHL3, ULK3, UNG, USF2, UTP18, VCF2, VDAC1, VMA12, VPS41, WBP11, WDR77, WDR91, WIPF3, WSB2, XPNPEP1, ZC3H13, ZFYVE16, ZFYVE21, ZNF22, ZNF577, ZNF749

Column: oncotarget-08-846-s003.docx-0-Genes_of_spot_E
Caption: full gene lists for each spot are provided as Supplementary Tables (Supplementary Tables S1, **S2**)
Genes (415): A1CF, A3GALT2, AAK1, AANAT, ABAT, ABCA1, ABCA13, ABCA2, ABCA3, ABCA6, ABCB4, ABCC1, ABCC11, ABCC3, ABCC4, ABCC6, ABCC9, ABCD1, ABCG1, ABCG2, ABCG5, ABHD1, ABHD12B, ABHD13, ABHD15, ABHD16B, ABHD17A, ABHD8, ABI3BP, ABLIM2, ABLIM3, ABRA, ABTB2, ACADL, ACAN, ACAP1, ACBD7, ACCSL, ACE, ACHE, ACKR3, ACKR4, ACMSD, ACOT11, ACOT4, ACOXL, ACRBP, ACSBG1, ACSBG2, ACSL5, ACSL6, ACSM2A, ACSM2B, ACSM3, ACSS1, ACTA1, ACTG2, ACTR1B, ACTR3C, ACVR1B, ACVR1C, ACVR2B, ACVRL1, ADAM11, ADAM12, ADAM20, ADAM21, ADAM32, ADAMTS10, ADAMTS13, ADAMTS14, ADAMTS15, ADAMTS19, ADAMTS2, ADAMTS20, ADAMTS3, ADAMTS4, ADAMTS6, ADAMTS8, ADAMTSL1, ADAMTSL2, ADAP1, ADARB2, ADAT3, ADCY10, ADCY2, ADCY4, ADCY5, ADCY6, ADCY7, ADCYAP1, ADD2, ADH4, ADIRF, ADM, ADM2, ADORA1, ADORA2A, ADRA1A, ADRA1D, ADRA2C, ADRB1, ADRB3, AFF2, AFF3, AGAP2, AGAP4, AGAP5, AGAP6, AGBL1, AGER, AGTR1, AGXT, AGXT2, AHDC1, AHNAK2, AICDA, AIFM3, AIPL1, AK7, AKAP11, AKAP14, AKIRIN1, AKNAD1, AKR1B10, AKR1B15, AKR1C1, AKR1C3, AKR1C4, AKR7A3, AKT1S1, AKT3, ALAS1, ALDH1A3, ALDH1L2, ALDH2, ALDH3A1, ALDH5A1, ALDH8A1, ALK, ALKBH6, ALOX12, ALPK2, ALPL, ALPP, ALX3, AMER1, AMER2, AMHR2, AMIGO2, AMN, AMY1C, ANGPT4, ANGPTL4, ANGPTL5, ANKFN1, ANKLE1, ANKRD18B, ANKRD2, ANKRD20A1, ANKRD24, ANKRD30BL, ANKRD34A, ANKRD34C, ANKRD35, ANKRD50, ANKRD61, ANKRD9, ANKS4B, ANKUB1, ANO1, ANO3, ANO8, ANP32A, ANP32D, ANTXR2, AOC2, AP3B2, APOBEC3A, APOL1, ARAP3, ARFGEF2, ARFGEF3, ARHGAP22, ARIH1, ARL17A, ARNT, ARRB1, ATAT1, ATG2B, ATG9A, ATOH8, ATP5MGL, B4GALT5, BAHD1, BANP, BCL2L2, BCORL1, BMP4, BMPR1A, BOD1L1, BOLA2, BRAF, BRD4, BTBD7, BTG1, C14orf39, CADM2, CBL, CCDC117, CCDC180, CCL5, CDC14B, CDK11B, CELSR2, CHD2, CILK1, CLEC16A, CLN5, COCH, COL6A3, COQ8A, CSNK1A1L, CSTF2T, CYSLTR1, DCTN4, DDI2, DDTL, DDX27, DENND1A, DNAAF9, DNAJC24, DR1, DSE, DSG3, EIF5AL1, ENAH, EP300, ETS1, ETV3L, FAHD2B, FAM120A, FAM185A, FAM222B, FAM241A, FBLIM1, FBXL18, FBXO30, FEM1A, FKBP14, FNIP1, FSIP2, GALK2, GAN, GARIN2, GBF1, GIGYF1, GNAI3, GTF2IRD2, GTF2IRD2B, HCFC1R1, HLA-E, HNRNPA0, HNRNPCL1, IER5, JAML, JARID2, KICS2, KIF3A, KLF6, KPNA6, KRT10, LAIR1, LMTK1, LRP8, LRRC37A, LRRD1, LSM3, MAF, MAF1, MALL, MAML2, MANSC1, MAP2K7, MAVS, MED7, MEX3D, MIB1, MIDN, MIGA1, MMS19, MTA2, NBPF10, NBPF11, NBPF12, NBPF14, NBPF15, NBPF8, NBPF9, NCKAP5L, NEDD4, NELFA, NLRP12, NPIPA2, NPIPA3, NPIPA5, NPIPA8, NPIPB7, NRAS, NUS1, PACS2, PCDHGA6, PDE12, PDE6A, PELP1, PEX26, PHYH, PKD1, PKN2, PLCB3, PLEKHA4, POLR2J2, POTEE, POTEF, POTEI, POTEJ, PPIAL4A, PPIAL4C, PPIAL4G, PPRC1, PRICKLE4, PRKCE, PRKCSH, PRP4K, PRPF31, PTPN14, PURA, QSER1, R3HDM4, RAB12, RAB21, RC3H1, RCBTB2, RGPD1, RGPD2, RGPD3, RGPD4, RGPD6, RGPD8, RNF11, RNF149, RNF152, RNF25, RRP12, RSBN1L, RSKR, RYBP, SCAF8, SEMA3E, SEMA6B, SERF1A, SERF1B, SH3BGRL2, SLC35E2B, SLC35G2, SLC49A4, SLC60A2, SMIM11, SMN1, SMN2, SOX12, SPDYE1, SPDYE5, SPOP, SREBF2, SSX2, SSX2B, SSX4, SSX4B, SSX5, SSX7, ST3GAL2, STAG3, STAM2, SULT1B1, TBC1D14, TBC1D24, TENT4B, TLE1, TRIM2, TRIM27, TUBB3, UBE2E1, UBE2K, UPF2, USP6, WASHC1, YTHDF1, YWHAG, ZBTB24, ZBTB8B, ZC3H11D, ZFYVE26, ZNF264, ZNF281, ZNF471, ZNF525, ZNF543, ZNF550, ZNF554, ZNF557, ZNF585B, ZNF813, ZNF90, ZNHIT6
